Gene lists read by software from the paper's tables and supplementary files (Rummagene). Names were converted to human gene symbols, whatever the organism studied; row order is not kept.

Genes (14): FRMD3, EPO, AGT, GREM1, ADIPOQ, ACACB, SLC2A1, ELMO1, PPARG, CARS1, ACE, UNC13B, APOC1, VEGFA
Column: supp_db11-0751_DB110751SupplementaryData2.xls-Supplement_Table_4-Unnamed_3
Caption: Supplementary Data

Paper: PMC3402313
